Paper: PMC12789560
Source: Rummagene, which extracts columns of genes from supplementary tables. Genes are given as human symbols even where the study used another organism, and not in the table's order.

Column: 41467_2025_67033_MOESM1_ESM.pdf-5-Supplementary_Table_2_Xenium_Gene_Panel; 41467_2025_67033_MOESM1_ESM.pdf-5-Unnamed_0
Genes (49): ALDH1A3 APOBEC3A AQP3 ARID1A BASP1 CD44 CDKN1A COXFA4L3 CTNNB1 CXCL10 CYTIP DSG3 FKBP11 FLG GPC1 GPRC5A GPX2 IVL KDM6A KMT2D KRT14 KRT6A KRT7 LAMP3 LY6D MALL MCF2L NECTIN4 PADI3 PARP1 PCNA PRDM1 PTEN PTN PTPRC RBPMS RXRA S100A12 SERPINB2 SERPINB3 SLC2A1 SP1 SPRR1B STAT1 STC1 TCIM TGFB1 TP63 VEGFA

Column: 41467_2025_67033_MOESM1_ESM.pdf-5-Unnamed_2
Genes (50): ACTA2 ADAM28 AGR3 AIF1 APCDD1 CCL5 CCNB2 CD14 CD4 CD74 CDK1 CENPF CPA3 CTSK CXCL9 CYP4B1 EPCAM ERBB2 FBLN1 FGFR3 FGL2 FOXM1 GATA3 GZMA HLA-DRA MEF2C MEST MKI67 MS4A6A MTOR MZB1 NCOR2 PDGFRB PECAM1 PPARG PTGDS SHH SNCG SOX2 TBX3 TCF4 TENT5C TGFBR3 THY1 TNC TOP2A TP53 UBE2C UPK3B VIM

Column: 41467_2025_67033_MOESM1_ESM.pdf-5-Unnamed_3
Genes (49): ACTA2 ADAM28 AGR3 AIF1 APCDD1 CCL5 CCNB2 CD14 CD4 CD74 CDK1 CENPF CPA3 CTSK CXCL9 CYP4B1 EPCAM ERBB2 FBLN1 FGFR3 FGL2 FOXM1 GATA3 GZMA HLA-DRA MEF2C MEST MKI67 MS4A6A MTOR MZB1 PDGFRB PECAM1 PPARG PTGDS SHH SNCG SOX2 TBX3 TCF4 TENT5C TGFBR3 THY1 TNC TOP2A TP53 UBE2C UPK3B VIM

Column: 41467_2025_67033_MOESM1_ESM.pdf-5-Unnamed_5; 41467_2025_67033_MOESM1_ESM.pdf-5-Unnamed_6
Genes (50): ADGRL4 AKT1 CAVIN1 CCND1 CD163 CD2 CD247 CD34 CD3D CD3E CD8A CD93 CFB CLEC14A COCH COL17A1 COL5A2 CXCR4 DST EDN1 FAS FHL2 FOXA1 GNLY HAVCR2 HIF1A KRT20 MET MLPH MMP14 MPEG1 MS4A1 MS4A4A NKG7 NPDC1 PDGFRA PLA2G7 PLCG2 PMP22 POLD1 PPP1R1B PRF1 RARA RB1 SLAMF7 STAG2 STEAP4 VCAM1 VWF WNT5A

Column: 41467_2025_67033_MOESM1_ESM.pdf-6-Unnamed_0; 41467_2025_67033_MOESM1_ESM.pdf-6-Unnamed_1
Genes (50): APOLD1 AQP9 BANK1 C1orf162 CAV1 CCR2 CD27 CD40 CD79A CD83 CD86 CDH1 CRISPLD2 CTLA4 CXCL2 ECSCR EGFL7 EVPL FBLN5 FBN1 FCGR1A FCGR3A GATM GPC3 GZMB GZMK HLA-DQB2 IGSF6 IL1R2 IL7R IRF8 ITGAX KIT KLRD1 LAG3 MS4A2 MYLK PDPN RAMP2 RARB RIDA SFRP2 SLC26A2 SMYD2 SNAI2 STAT3 THBS2 TNFRSF17 VSIG4 VWA5A

Column: 41467_2025_67033_MOESM1_ESM.pdf-6-Unnamed_3; 41467_2025_67033_MOESM1_ESM.pdf-6-Unnamed_4
Genes (49): ADAMTS1 ADGRE1 ADH1C ANGPT2 AR BCL2L11 C7 CAPN8 CAVIN2 DES DUSP2 ELF5 FGFBP1 FGFR1 FOXJ1 FOXP3 GNG11 HES4 HPGDS INMT ITGA11 KCNMA1 KIAA1217 KLK11 KLRB1 LIF LILRB2 LILRB4 LTBP2 MMRN2 MNDA MSN NTAN1 PCOLCE PIK3CA RND1 SELL SFTA2 SH2D3C SLAMF1 SMAD3 SMIM24 SPDEF SPI1 TFPI TIMP4 TNFRSF9 UPK2 VCAN

Column: 41467_2025_67033_MOESM1_ESM.pdf-6-Unnamed_6; 41467_2025_67033_MOESM1_ESM.pdf-6-Unnamed_7
Genes (50): ACE2 ACTG2 ASPN BICD1 CCR7 CD19 CD1E CD28 CD68 CFAP53 CFTR CLCA2 CSF2RA DMBT1 EDNRB EGFR ETV1 FAP GLIPR1 GPR183 HAMP HEPACAM2 IGF1 IL2RA IL33R IL3RA KCNK3 KLRC1 KRT5 LY86 MCEMP1 MDM2 MRC1 MYC NPR3 PLIN4 RAPGEF3 RTKN2 SERPINB9 SLC18A2 SNCA TAC1 TCF15 TFF2 THAP2 TM4SF18 TMC5 TMEM52B TNFRSF13B TWIST1

Column: 41467_2025_67033_MOESM1_ESM.pdf-7-Gene; 41467_2025_67033_MOESM1_ESM.pdf-7-Transcript
Genes (50): ABCA8 AGER AMY2A APOBEC3B AQP8 ARFGEF3 ASCL3 C5orf46 CD1C CD69 CDKN2A CHGA CLEC10A COL11A1 CYP3A4 DERL3 DNASE1L3 DPT ESR1 FCN1 FGF2 GATA2 GCG GHRL GKN2 GYPA ICOS IL6 JUN LYVE1 MFAP5 MMRN1 MYH11 NOX4 NR3C1 OPRPN PI16 PPP1R1A PRG4 PVALB S100A1 SLC22A8 SLC4A1 SNAI1 SPIB SRPX STC2 TREM2 TSPAN19 UPK1A

Column: 41467_2025_67033_MOESM1_ESM.pdf-7-Gene_1; 41467_2025_67033_MOESM1_ESM.pdf-7-Transcript_1
Genes (50): ADIPOQ AHSP ALAS2 ANPEP APOA5 ASCL1 BAMBI BCL2 BMX BTNL9 CCDC39 CCDC78 CD1A CD274 CD300E CFHR3 CLEC4E CTSE CTSG CYP2F1 FCER1A FGFBP2 FOXO1 GEM GYPB HPX INS LGI4 LILRA4 MAF MMP7 MYBPC1 NAT8 NCAM1 NOS2 NTN4 PCP4 PCSK2 PDCD1 PLD4 PROX1 SELE SEMA3C SFRP4 SOX17 SOX18 TCL1A TM4SF4 TNF VSNL1

Column: 41467_2025_67033_MOESM1_ESM.pdf-7-Gene_2; 41467_2025_67033_MOESM1_ESM.pdf-7-Transcript_2
Genes (50): ABCC11 ACKR1 AQP2 C6orf118 CCL19 CCL27 CD5L CD70 CHRDL1 CLCA1 CLIC6 CNIH3 CR2 CRTAC1 CSF3 CXCL6 CYP1A1 CYP2A7 CYP2B6 DNAAF1 DPEP1 EHF ERG FOXI1 FXYD2 GDF15 HEMGN HIGD1B HMGCS2 IGFL2 KNG1 MAMDC2 MEDAG MLANA OGN PLAC9 RBP5 RERGL SCARA5 SCGB2A1 SCGN SERPINA3 SLC26A3 SNTN SST TAT TMEM100 TMEM174 UPK3A VCL

Column: 41467_2025_67033_MOESM1_ESM.pdf-8-Gene
Genes (27): ADH4 ANK2 BBOX1 CA4 CDH16 CFAP276 CFHR1 CIMIP1 CLECL1 CNN1 CRHBP DIRAS3 DSG1 FCN2 FSTL3 GLYATL1 ITGB5 LGR5 LILRA5 LPL MARCO PEBP4 PGR PPY RETN RGS16 UMOD

Column: 41467_2025_67033_MOESM1_ESM.pdf-8-Transcript
Genes (26): ADH4 ANK2 BBOX1 CA4 CDH16 CFAP276 CFHR1 CIMIP1 CNN1 CRHBP DIRAS3 DSG1 FCN2 FSTL3 GLYATL1 ITGB5 LGR5 LILRA5 LPL MARCO PEBP4 PGR PPY RETN RGS16 UMOD
